Paper: PMC4543063 (part 2 of 2)
Source: Rummagene, which extracts columns of genes from supplementary tables. Genes are given as human symbols even where the study used another organism, and not in the table's order.

Column: mmc4.xlsx-SI_Table_3-SI_Table_3_HSV_induced_changes_to_total_protein_abundances
Caption: of the vast majority (99.6%) of 1,428 host protein groups that were rigorously quantified (**Table S3**)  Table S3. HSV-Induced Changes to Total Protein Abundances
Genes (1335): BSG, ERP29, TMEM106B, RPN1, COPZ1, MACROD1, RANBP1, NCSTN, GET3, MAPRE1, AP3B1, XPNPEP1, C11orf68, GART, SEC61B, HEBP1, IDH3A, PCMT1, IMPDH2, SNU13, CS, HNRNPH1, MAPK1, RUVBL2, RPL13, PSMC1, NDUFS4, ATP5PO, MCM2, UNC45A, RPS12, RPL4, DPYSL3, ATP6V1A, GORASP2, DTD1, CAP1, DIABLO, DNAJC10, RTRAF, ADH5, ALDH1A3, ANP32E, SYNCRIP, GFUS, CBX5, SEC13, TARDBP, HADH, RPS8, LAMP2, SPCS2, CPNE1, ZYX, TSG101, DNAJB11, DAD1, PSMA4, UBLCP1, PDCD6, AP3M1, HNRNPL, SNRPD3, STOML2, VPS35, FEN1, PGM1, GMFB, TMED4, CSE1L, RECQL, PDLIM1, SRP68, SCAMP3, FBL, SLC16A1, SUPT16H, PAPSS2, PSMD4, ACTR1A, SRM, IPO5, HSD17B4, DHRS3, DDB1, MRTO4, CHCHD3, AKAP12, ANP32A, FUCA1, AP3D1, DNAJC7, SNRPD1, SKP1, ATP5F1C, MAP2K1, SEC23A, EHD2, LAMP1, NDUFS1, RALY, CNPY2, SCAMP1, PSMC5, AKR7A2, SFXN1, RPS29, RHOT2, ATP5F1A, NANS, APEX1, GNB1, COPS5, RPL28, TARS1, EZR, CD151, PICALM, NT5C2, PSMD14, TFRC, MRPL39, IGF2R, SRRT, IGF2BP3, EHD1, DHCR7, DDX42, SNTB2, EIF4A1, PELP1, PSMC3, FARSA, SGTA, REEP5, MYO5C, SEC23IP, TM9SF2, ACSL1, GNA11, STMN1, MGST3, NDUFA9, CBR1, IPO7, NONO, RPS28, HSPA4, COPB1, RFTN1, WFS1, PLOD2, ACSL4, RPL36, IDH1, RCC2, PPFIBP1, PDLIM5, RPS9, BPNT1, EIF3J, ATP6V0D1, GTF2F2, PAIP1, MYH10, CHMP4B, CORO1B, ATP6V1H, NDUFB9, G6PD, RAB8A, DPP7, NAA50, UQCRC2, HSPB1, CD59, RPL18A, EPHX1, SUMO1, HNRNPU, MCM4, CBX3, MVP, SF1, IGFBP7, FLOT2, FSCN1, LGALS1, GNAI3, FAM162A, DNAJA1, PSMD6, PRDX4, ACTR2, PPP4R2, DDX18, RTN4, NUMA1, GLS, RPS10, PRXL2A, SUB1, KRT18, NOC2L, SF3B1, ETFB, TUBB3, CUL4B, HK1, HNRNPR, UGGT1, THOP1, ALYREF, TMPO, ANXA7, SUCLG2, ARPC1B, EIF4G1, NDUFA8, MOV10, NDUFS5, ALDH18A1, EIF4A3, ME2, IDH2, EEF1E1, COPB2, MT-CO2, MRPL38, ALDOA, BZW2, SNRNP70, RPL13A, HNRNPA0, ECHS1, RTN3, RPLP1, ITGA7, ZRANB2, ATP2B4, NOLC1, RPL29, GLG1, SRPRB, VASP, SF3B2, RHOG, NPM1, PFKP, NDUFS6, PCNA, VPS29, RPS20, ATP2A2, LPP, S100A11, MGST1, TGM2, PRDX2, NCBP1, EEF1B2, GALE, SLC25A12, VDAC2, CLTC, RPS15A, NUP62, TRAP1, CAPZB, SLC3A2, RSL1D1, PRMT1, SRP54, HSPA8, TRAM2, PRMT5, TRA2B, H4C1, MYOF, VCP, EPB41L2, CORO1C, CAV1, GLO1, MOGS, GNA13, RPS21, CPT1A, NCEH1, PAFAH1B3, HINT1, TTC1, BTF3, RPL11, SF3A1, SH3BGRL, CPOX, NDUFA12, NDUFS3, USP9X, CTTN, DIPK1A, PACSIN2, CLTA, EIF3B, TXNDC17, HSD17B12, CALR, MPRIP, HEXB, DYNC1H1, RPS3A, RPL26L1, RAP2C, APRT, PGM3, AHNAK, TNPO1, PLEC, LMNB2, TMED9, CTNNB1, ILK, MYO6, VAPA, ACTN1, CAT, ACAT1, NASP, HSP90AB1, GALNT2, CFL1, EGFR, PSMB2, CCT7, PSAT1, NEXN, MAVS, PNPT1, IST1, RBBP4, SMC3, GCN1, NIPSNAP1, ALDH1B1, SPAG9, YWHAZ, PREP, SRP9, AARS1, CLINT1, SNRPD2, PDHB, YES1, CDH2, LIMCH1, PSMA7, TLN1, DARS2, SERPINB8, CNN3, RRBP1, HSP90AA1, MYBBP1A, PRR14L, XPO1, STAM, EIF4H, PSMC2, DDX17, MYG1, ANXA3, TUBB, ITPA, SNX3, IDH3B, AHSA1, NDUFA7, HSPE1, MYO1C, HADHA, YBX1, DBN1, FLII, SLC7A5, AGK, GDI1, PSAP, CD44, VARS1, PSMB6, MRPS2, SERPINH1, TPM1, HERC4, RANGAP1, HLA-B, COXFA4, HYOU1, DAZAP1, AHNAK2, PTGES3, RACK1, XPOT, G3BP1, C1QBP, COMT, CNDP2, BCCIP, SRSF1, RPL12, AP1B1, ATP5PD, LXN, NHERF1, TTLL12, LRPAP1, EIF4G2, SNX12, NDUFV3, CARS1, NDUFA13, MTAP, MYDGF, PDIA6, COPS4, YWHAH, RPS13, SNRPF, KHDRBS1, CAPRIN1, FLOT1, SFXN3, OPA1, HMGA1, MRC2, PRKAR1A, EIF3E, ATP1B3, TPT1, EIF3A, STXBP1, S100A16, ECPAS, PFDN2, TWF1, HUWE1, TPP1, AK3, RDH11, ACO2, RPL30, TXNL1, ARL1, U2AF2, MYL6, DNM1L, LAP3, DBNL, H1-5, EIF3F, SSRP1, SNX6, GBE1, RTCB, MRPL47, ATP5MG, PSMB4, AP1G1, RPS3, TAGLN, NUDT21, MRPL17, TPD52L2, ENO2, PHGDH, CANX, HNRNPDL, AGPS, PITRM1, WDR3, CAMK2G, RAB18, AIFM1, RPS7, TCEA1, MLEC, DNAJC3, RPL22, TMEM33, FKBP3, RDX, TBL2, FARSB, ATP5MK, TIAL1, HNRNPK, MACF1, SLC25A6, ACSL3, PCYOX1, MAGT1, RPL19, TJP1, PDHA1, PSMA5, OCIAD1, LDHB, SPTAN1, TRIM25, TOP1, GSTO1, FLNC, UCHL1, ARF4, CYCS, YKT6, ATP5F1D, PARP4, RPS18, ESYT1, RPL23, RO60, ADSL, CTNNA1, GNG12, NDUFA6, UCHL5, NMT2, FTH1, TUFM, MTHFD1L, FGF2, CDC37, CSTB, TSN, ABCD3, ACADM, TOMM34, RAB21, NT5E, SAE1, USO1, DCPS, MMP14, MAP1S, ABCE1, ETF1, PSMD13, RPS19, PPA1, ANXA5, DYNLL1, NUP205, HSPA5, LMO7, MPDU1, GFPT1, ALG1, GSTK1, CPNE3, PSMD2, ESYT2, SACM1L, EIF3K, RPL23A, GMPS, CDK1, LYPLA1, GOT2, NUP153, NPEPPS, SEPTIN11, LNPEP, RPL38, TWF2, UBA1, DIS3, PHB1, FAP, GNB2, PDAP1, CDC42, CRTAP, FKBP10, SSB, RANBP2, TMEM41B, CTBP1, TIMM44, RCN1, ITGB1, ERO1A, ANXA6, TXNDC5, PPME1, DSTN, LMAN2, RPS27L, RAN, ITGA2, PSMD1, VAT1, EEA1, PPIB, PRDX6, UQCRB, SNX2, LANCL1, PCNP, RAD21, SNRPA1, EIF3I, CMPK1, DEK, ATP6V1B2, OGFR, STT3B, RBM25, G3BP2, HDGFL2, TIMM50, SEPTIN7, SCARB2, H3C15, UMPS, FASN, ERAP1, LARS1, SEPTIN9, OCIAD2, PTPN11, LRPPRC, IARS2, NUP107, DHFR, ALDOC, COPA, PNMA2, GSTP1, PYGB, TMEM109, STIP1, CSNK2B, NCKAP1, PSMA1, FKBP4, EIF2S1, FABP5, PCBP1, MAP2K2, NDUFB10, PSMD8, LASP1, LETM1, PCBP2, AP2B1, HNRNPM, NQO1, AP2M1, NUDT5, SRI, CAPNS1, TXN, ABCC1, CYC1, JUP, DAP3, ATXN10, CKAP4, GLB1, HSPA1A, PTGR1, PDLIM7, KCTD12, SLC16A3, EIF2S2, MDH2, PRKAR2A, PVR, MDH1, ERLIN1, PNP, GPS1, GTF2I, RPL15, CYFIP1, PTGES2, RPS2, CALD1, PSMA6, CCT3, MARCKS, HNRNPD, EFHD2, PEBP1, PAFAH1B1, SH3KBP1, TMED7, SCP2, CCT2, EIF3G, GPD2, CPT2, OXCT1, PLCH1, MSN, SUCLA2, TOMM40, RPS4X, RAP1B, PTDSS1, ACLY, VCL, TBCD, PARP1, HNRNPC, SEC31A, KHSRP, RPL27, LUC7L2, ARHGAP18, OTUB1, PABPC4, RPS23, SHMT2, CCAR2, RDH10, PLS3, LGALS3, RANBP3, DHCR24, KDELR2, EIF6, PGK1, ATL3, MTCH2, MRPS34, MYO1B, DDX46, SRP14, GPI, DECR1, USP14, FH, TPR, KPNA4, AFG3L2, CD2AP, CFL2, ACTN4, SMC1A, ZMPSTE24, ARL3, RPL34, RAB34, SRPRA, FLNB, SLC25A11, ETFA, ACADVL, SEC24D, XRN2, HIBADH, GGH, BCAP29, PARVA, ACAD9, FERMT2, CALU, LRRFIP1, PPP1CB, MIF, AKR1A1, LDHA, PHB2, FAM120A, PUF60, LUC7L3, SH3GL1, SCRN1, MYLK, CNP, CAPN2, SEC61A1, UBAP2L, PLOD1, PFN2, ATP13A1, CCAR1, SCFD1, CLIC4, ETHE1, TMOD3, RPL10A, ITGB5, PPP6C, FKBP9, VAMP3, NUCLEOLIN, NAP1L1, GSTM3, METAP2, FUS, PFKL, HACL2, EHD4, TAGLN2, PDIA4, RARS1, PSMD12, HINT2, EIF3M, KARS1, IARS1, LMNA, CLGN, REXO2, TRIOBP, SRRM1, GBF1, PRPF19, GBA1, SND1, ATP6V1E1, CKAP5, DLAT, DNAJB1, WDR18, RRAS, PRCP, ADAR, BCAP31, PLD3, EWSR1, ELOB, SPART, IQGAP1, AKR1B1, LRRC59, DLST, ARPC1A, SNCA, PSMC4, EIF2A, STT3A, CISD1, PRPF6, VCAN, RPS27, HP1BP3, NOP58, FLNA, EIF5, GAPDH, RRP12, UBE2L3, EIF2AK2, NUDC, RRAS2, PDCD5, USP5, ACTR3, ILF2, CISD2, PSMC6, BRIX1, EEF2, SLC2A1, CYB5R3, CAMK2D, GOT1, PFDN6, PRPS1, RPL35, DCTN3, SERPINE1, RPLP2, GNAI2, CAPZA1, AP1M1, NME3, PDCD6IP, FHL2, RPL24, GANAB, PSMA3, PSMB3, ARCN1, CLPTM1, MRPL37, PRPF8, KLC1, RUVBL1, ANXA11, AHCY, TGOLN2, HIBCH, DLD, PRKDC, LAMB1, DCBLD2, PRDX3, COX7A2, PKM, PPP2R1A, SSR1, SLC25A5, DDOST, PPM1G, SSBP1, TCP1, RRM1, RETSAT, LPCAT2, ARPC5, COPS2, P3H1, PSME1, DPP3, PRKCSH, NDUFA10, SUGT1, HMGB1, FUBP1, UCHL3, RAB10, AIP, UGDH, PAFAH1B2, ADSS2, TMED10, HSDL2, DTYMK, EIF5B, PAK2, UBA6, LAMTOR1, RAB5C, RPL9, HAGH, NCLN, MKI67, SF3B3, HRAS, YWHAQ, UBE2I, RPL18, CCT4, ARHGDIA, IKBIP, CSDE1, SEC22B, KPNA3, NARS1, QDPR, NSF, HNRNPF, CAPN1, SET, MCM3, RAI14, DNM2, CTSB, ACOT9, RPL8, EFTUD2, WARS1, ENO1, FDXR, DCTN2, TRAM1, PRDX5, SH3BGRL3, LMNB1, GLRX3, DDX23, SF3A3, RPS15, ACADSB, PPP1R12A, ANXA1, PBXIP1, EBF2, HMGB2, NIBAN2, ASPH, TKT, SEPTIN10, XRCC5, PSME2, ECE1, CAND1, IVD, RNH1, NDUFS2, ACOT13, AK1, RPN2, BCLAF1, UBE2K, PYCR1, HDAC2, SLC25A1, STAT1, RPL32, HACD3, FUBP3, ARL8B, CTNND1, LRP1, RAB7A, AK2, ELAVL1, BAG2, YWHAE, MAP1B, EIF4B, PGLS, DDX5, PGM2, NDUFC2, RAB13, RHEB, ATP1B1, GLOD4, PMPCA, ECH1, NSFL1C, MRPL19, NUCKS1, CPD, HEXA, ESD, RAB32, FTL, EPRS1, MCM5, RAD23B, TMX3, EIF4E, CTPS1, SRSF7, PAICS, MAP4, CTSC, HNRNPA3, UBA2, DDX6, GNAS, HSPD1, TPM4, HSD17B10, ALDH9A1, SRP72, SOD2, RPS5, DYNC1I2, VKORC1, ITGA3, YWHAG, NOMO1, TXNDC12, DENR, TALDO1, SERBP1, RAB14, GDI2, ARPC5L, OAT, LTA4H, RHOA, RPS11, EEF1G, SCCPDH, UQCR10, COPG1, ALDH3A2, NAA15, PGD, GRHPR, VDAC1, SEPTIN8, HSP90B1, ARPC2, SDHA, TMEM43, DHX15, PPP1CA, YWHAB, LRRC47, MBOAT7, SLIRP, RPL21, DOCK7, TUBB4B, COTL1, UQCRC1, HNRNPAB, STX4, CNN2, NSUN2, PSMA2, CAD, PNPO, MTDH, MANF, PFAS, GSR, SLC25A24, VIM, CTSA, COLGALT1, RPL7, IMPA1, AP2A1, BUB3, PSMD9, PGRMC2, KTN1, PSMB7, KPNB1, RPS14, ACIN1, MRPS23, PSMD11, PSMB5, NDUFB4, WDR77, MAT2B, ADK, RPL7A, SFPQ, MRPS27, ATP6V0A1, DHX9, FXR1, NAPA, LBR, NT5DC2, FDPS, DNAJC8, EDF1, ITGAV, RPL5, NRDC, RBBP7, MACROH2A1, ANXA4, NNT, SNX1, SRSF3, DPYSL2, DPM1, TPM3, ALDH7A1, PMPCB, ATP5F1B, RPS16, NACA, HAT1, MCM7, COX4I1, SSR4, ERP44, HADHB, HNRNPUL1, ERGIC1, PFN1, HNRNPA2B1, PGRMC1, DRG1, HNRNPH3, ARF6, DUT, EIF4A2, ATIC, P4HB, HPRT1, SNRPA, STRAP, TBCA, LSM2, RNPEP, COX6C, SQOR, ARL6IP5, MCM6, PSMD7, ATP5PB, SRSF5, TUBB6, SEC63, RPL6, ABCF1, PYCR2, EEF1D, RPL17, CCT6A, TMX4, NIT2, EIF3D, SUCLG1, ATP1A1, NOP2, PLXNB2, UBE2M, SNRNP200, RPL3, PSME3, CAVIN1, MEAK7, NDUFV1, ILF3, NRP1, TOR1AIP1, HLA-A, EBNA1BP2, HARS1, MTHFD1, CRYZ, GYG1, LONP1, SRRM2, KPNA2, APEH, MATR3, MT-ATP8, HM13, CD81, ATP6V1G1, ARPC3, MYH9, RPL27A, MESD, S100A13, PSMB1, RPS25, COPE, DKC1, UGP2, SEC24C, NUP155, PGAM5, TMX1, PSMD3, ZC3H4, ECI2, CD9, P4HA1, FKBP1A, UPF1, OLA1, XRCC6, PA2G4, NMT1, CCT5, CLIC1, HDGF, HSPA9, ALCAM, UAP1, PPIA, CTSD, RPS6, PALLD, RPL31, HDLBP, PAWR, PAPSS1, ANP32B, MYL9, PLIN3, YARS1, PARK7, RPL14, TOMM70, TPI1, RPL35A, COX5A, KIF5B, SLC25A10, SPTBN1, ENAH, PRDX1, RPL37A, NME1, RAP1GDS1, PTBP1, DDX21, NUP93, LMAN1, PTRH2, MAGED2, DNAJC5, CCT8, API5, SLC25A3, NAE1, IMMT, TECR, PPA2, TXNRD1, ARHGAP1, AIMP1, BZW1, SERPINB6, CYRIB, SLC25A4, MYADM, THRAP3, WDR1, ACOT7, PGAM1, OGDH, COPS6, CYB5B, PDIA3, CSRP1, UFM1, DDX1, NUCB2, VPS26A, PSIP1, HSPH1, MAT2A, TRIM28, VDAC3, OXSR1, CAPZA2, SAMM50, IPO4, CACYBP, PEX11B, EPHA2

Column: mmc5.xlsx-SI_Table_4-SI_Table_4_HSV_induced_changes_to_nascent_protein_abundances
Caption: all proteins, are shown in Figure 4B. Overall the results for 510 proteins quantitated (**Table S4**)  Table S4. HSV-Induced Changes to Nascent Protein Abundances
Genes (473): GSTP1, HNRNPH1, FKBP3, MAP4, FLNC, HSPA1A, PABPC1, SPTBN1, LGALS1, ATP5F1A, PSMC4, RPS12, CYB5R3, FSCN1, CCN1, PSMD4, CD44, MDH2, KIF5B, MYL9, CPNE1, RPS16, STIP1, H3C1, CALR, RPS2, LMNA, EIF4B, ALYREF, PDIA6, EPRS1, MACROH2A1, RPL23A, EIF4A1, PGK1, ATP5F1B, SEPTIN9, PAICS, HSPH1, DNAJC9, ACTN4, TXN, DPYSL2, LRRC59, TOMM34, DLD, ALDOA, RPL27, RAN, CCT6A, RPL6, NAP1L1, ACAT2, ENO1, P4HB, ARHGDIA, PABPC4, MYH9, DNAJA2, HARS1, SRSF3, RPS23, RPL38, H1-5, GAR1, EIF4G1, CNN3, CCT3, HYOU1, LDHB, UBAP2L, TUFM, LMNB1, RPL30, CFL2, RHOC, AHNAK, TAGLN, TUBB6, SNRNP70, SHMT2, LASP1, LDHA, LXN, VCP, MYL6, CFL1, SLC25A3, HLA-A, GPI, CAVIN1, USP14, ETHE1, SSB, DDX1, GDI2, PDLIM7, GNB1, TUBA1C, HNRNPM, ACADVL, SRSF7, RPL14, FUBP1, U2AF2, ASPH, RBM14, VAT1, NIBAN2, DRAP1, MANF, CCT5, PPP2R1A, RPL32, TPM1, ARPC1B, RPS4X, ALCAM, FLNB, GLOD4, ERP29, RPL7A, SFPQ, YWHAQ, PSMA7, RPS3, CAST, NCEH1, UBE2N, GOT2, FAU, TRIM28, RPL13, NUDT5, ILF2, PRKAR1A, ATP5PO, PCBP2, NHERF1, PDCD6IP, HSPD1, WDR1, SNU13, GNAI2, MAPRE1, CAP1, SF3B2, HSPB1, IMPDH2, CTSB, RPL4, GSTO1, NACA, PSME1, YWHAE, ATP1A1, TPM4, CLIC1, RPS21, AK2, DPYSL3, RPL5, CCT2, CCT8, RPL18A, CANX, TUBB, HDLBP, ACTR1B, PRDX1, G3BP1, MYOF, EWSR1, SSBP1, HPCAL1, PHB1, FABP5, FBL, ETFA, MIF, CD151, PSMA6, ITGA3, GBE1, RNH1, PPIB, PRDX5, VCL, VDAC2, RPS20, GAPDH, KRT18, TALDO1, HADHA, PCBP1, RPL24, HNRNPL, RPE, HNRNPD, SEC22B, CAPZB, ATIC, EEF1G, SNRPD3, HSPA5, PSMC3, PSMA2, HNRNPH3, SEPTIN7, HNRNPA2B1, PPIF, KHSRP, CNN2, AHCY, TBCA, RRBP1, GNG12, SNRPE, H4C1, SET, RPL10, RTCB, ACLY, EIF6, CMPK1, PLEC, DDX21, EIF3D, RPS3A, CUTA, TCP1, VDAC1, RPL8, ATP5PD, RBM3, MATR3, RPS18, IDH2, MAT2B, SNRPD1, HADHB, CTSD, SPTAN1, UBE2L3, PIN1, ETFB, VBP1, PCNA, RPL3, YWHAZ, MDH1, RPS8, NONO, H3-7, ANXA5, RPL18, TXNDC5, SNRNP200, RPL12, RPL7, HSPA4, HSP90B1, PSMA5, HSPA9, CKAP4, EEF1B2, EZR, AHNAK2, ATP5ME, NPM1, RPL36, ECI2, GART, EEF2, TGM2, RPS14, IQGAP1, CTTN, DDX5, PCMT1, PA2G4, PLOD2, TXNRD1, G6PD, RPS25, ITGA5, RPS15A, RPS24, VIM, HSP90AB1, TPM3, TKT, ARF4, HNRNPK, HNRNPU, CORO1C, WARS1, PSIP1, COPA, DBN1, PAFAH1B2, DSTN, PDIA3, MSN, RPL35, UQCRC1, RPL19, RPS6, VASP, RPS27L, PDLIM1, MAP1B, RPL15, ACTN1, RPL34, ARL3, TPT1, RALY, PGD, RPL27A, LAMB2, PLS3, REXO2, PDLIM4, TUBB3, PSMC1, ARPC5, RPS9, ANXA6, PFN2, ENO2, CLTC, EIF3A, PGAM1, CSTB, SRP9, PPA1, HSPA8, MVP, PRDX2, PEBP1, RPL13A, EIF4H, CBX3, HNRNPAB, XRCC6, ILF3, CBR3, SNX6, HK1, CYCS, PTBP1, HMGB1, HP1BP3, SCARB2, TMPO, PFN1, SH3BGRL3, RPS13, IMMT, PSMA1, EIF3I, RUVBL1, CCT4, LMNB2, RPS26, RPS15, HSP90AA1, MTAP, PHGDH, UGDH, DAZAP1, MTHFD1, HTRA1, RPS11, DHX9, SNRPD2, FASN, CBR1, RPS7, CORO1B, MARCKS, MAT2A, CCT7, CD81, DYNC1H1, DEK, RPS10, BTF3, MYH10, RPN1, EPHA2, RPL22, PSPC1, COTL1, SCRN1, HINT1, PARK7, LRRC47, ELAVL1, TPD52L2, THRAP3, CAPZA1, NARS1, PRDX6, RPS28, RPS5, ANXA1, RPL23, RPL10A, RPS19, UBA1, SERPINH1, NANS, SRP14, NAP1L4, CACYBP, HNRNPA3, ARF6, ACOT7, CALD1, GANAB, HNRNPDL, RPL9, AKR1B1, RPL35A, ECHS1, CLIC4, PRKCSH, DDX17, ITGB1, TAGLN2, PDIA4, TUBB4A, DCTN2, SND1, TPI1, PLIN3, PPIA, SYNCRIP, FLNA, RPL37A, PKM, PSMC6, UQCRB, PRDX3, HSPE1, GOT1, H3C15, UCHL1, ANXA11, KPNB1, RPL17, NT5E, ITGAV, TLN1, UBE2V2, ACTR2, NUCLEOLIN, PFKP, EIF5, EEF1D, RPL11, TUBB4B, AIMP1, SRSF6, MYDGF, MCM4, XRCC5, YWHAG, RPL31, RPL21, DLST

Column: mmc3.xlsx-SI_Table_2-SI_Table_2_HSV_induced_changes_to_protein_myristoylation
Caption: (Cox et al., 2011), and the complete datasets are summarized in Tables S1 and **S2**  Table S2. HSV-Induced Changes to Protein Myristoylation
Genes (192): RPS29, PCMTD2, GNB1, MMP14, PEX11B, ZDHHC21, GOLIM4, EPHA2, CD151, SCARB1, TMEM106B, PCYOX1, LAMTOR1, YES1, SLC16A3, GSTK1, SURF4, CEMIP2, ATP1A1, DNM2, NOL3, TMEM181, SPECC1, CDCA3, FAM162A, HMGB2, ANXA11, PPM1G, PPP3R1, ATP6V0A2, APH1A, UQCRQ, CYB5R3, CTSC, DCAF11, PLGRKT, STBD1, HCCS, ARF4, SLC30A6, PIK3R4, GORASP2, PRKAB2, RPS23, GLIPR2, FLOT2, NCS1, RPS8, CLN3, ITGA3, ANKIB1, SAMM50, EEF1B2, VKORC1, ARF6, ALDH9A1, MGRN1, MSRA, CCNYL1, SEPTIN9, HK1, MRC2, MFSD12, FADS2, IGF2R, SLC7A1, BORCS5, PCMTD1, GORASP1, SCP2, DDOST, RPL15, RNF141, TPP1, DHX9, SERINC1, SPPL2A, SRC, SLC49A4, USP32, FEN1, PCBP2, SEC61A1, CHCHD3, ENTPD4, ATP6V0A1, AKAP12, SLC25A4, FMN2, ARF5, OGFRL1, LDHA, GNAI2, ERGIC1, RPL27, SLC44A2, CD81, FBXO17, CYRIB, PPM1B, FAM120A, PSMC1, TNFRSF10D, MTARC2, CD59, PPM1A, SSPN, PHACTR2, PRMT1, GNAI3, PRXL2A, PTK7, FMNL3, MBOAT7, TOMM40, SLC30A1, ENDOD1, POFUT1, RP2, CBX5, RFTN1, FYN, ARL1, COMT, HMGB1, F2R, NDUFB7, LDLR, YWHAH, NIBAN1, FMNL2, CHCHD6, BASP1, ZMPSTE24, NAALADL2, MEAK7, PLOD2, GAPDH, NIBAN2, CDK1, MARCKSL1, PRKACB, GNAS, HSP90AA1, RRP12, TXNRD1, SCARB2, ARL5B, G6PD, UBTD1, SCYL3, CCNY, ZDHHC6, PRKAB1, ITGA2, STK16, LYN, MICA, SERINC3, GNAI1, DDX46, DYM, SRRT, YARS1, AIFM2, CYCS, PRDX5, RPL8, DCUN1D3, NSUN2, MTCH1, SVIP, MARCKS, CHMP6, LRRC57, RPS13, CD82, RPL18, RPL5, ARL5A, MYH9, HSD17B4, AP1AR, ERO1A, UGGT1, LRATD2, NDUFAF4, BCAP31, BCLAF1, SLC44A1, CAV2, DEGS1
